Paper: PMC5420808
Source: Rummagene, which extracts columns of genes from supplementary tables. Genes are given as human symbols even where the study used another organism, and not in the table's order.

Column: ACN3-4-318-s002.docx-0-Gene
Caption: and pathogenic and likely pathogenic variants found in these individuals are presented in Table **S3**  Table S3 and S4. Phenotype and gene mutations in patients who received a genetic diagnosis following WES analysis restricted to virtual gene panel, and phenotype and gene mutations in patients who received a genetic diagnosis following expanded analysis of WES data  Click here for additional data file
Genes (6): ATL1 PMP22 MFN2 GJB1 GDAP1 SH3TC2

Column: ACN3-4-318-s002.docx-1-Gene
Genes (8): BICD2 SLC12A6 REEP1 SBF2 OPA1 SACS PDZD7 KIF1A

Column: ACN3-4-318-s001.docx-0-Gene
Caption: predetermined virtual panel of 55 genes associated with hereditary neuropathies as of 2013 (Table **S1**)  Table S1 and S2. Genes and associated neuropathy phenotypes used for the initial restricted analysis (2013) and additional genes used in the expanded neuropathy gene list used for the reanalysis (2015)  Click here for additional data file
Genes (53): MFN2 KARS1 KIF5A LRSAM1 NDRG1 BSCL2 DCTN1 MTMR2 HK1 PLA2G6 ELP1 PMP22 WNK1 HSPB1 TRPV4 DNM2 HSPB3 AARS1 CTDP1 LMNA RAB7A CCT5 NGF DHTKD1 HARS1 ATP7A NTRK1 PRPS1 LITAF MED25 PLEKHG5 MPZ TFG GDAP1 HINT1 FIG4 SH3TC2 YARS1 FBLN5 ATL1 SBF1 SBF2 PRX SPTLC2 RETREG1 NEFL GJB1 GAN HSPB8 FGD4 IGHMBP2 EGR2 SPTLC1
